Paper: PMC6005459
Gene lists read by software from the paper's tables and supplementary files (Rummagene). Names were converted to human gene symbols, whatever the organism studied; row order is not kept.

Column: pgen.1007399.s002.xlsx-Sheet2-Unnamed_1
Caption: Tumour-kidney pairs were then analysed for acquired somatic pathogenic mutations (**S1 Table**)  Missense and loss of function somatic variants identified in the Wilms tumours.(XLSX)  Click here for additional data file
Genes (60): FASTKD2, ATM, RYR3, ACTB, PUS10, FOXA2, CACNA1A, MAN2A1, DICER1, HIVEP3, GPR152, PIK3R1, CPAMD8, MKNK2, MAGI2, CYP4F11, FAM47E, FOXL2NB, DROSHA, RNF213, MANEA, ORC2, CD244, CTNNB1, DAZAP1, CDC73, DOP1B, USH2A, GRWD1, TP53, STAG2, HGF, ZNF716, ZNF93, PHYHIPL, ARID3C, SZT2, SNED1, NONO, NES, EYS, CREBRF, WT1, HRH1, KDM5C, VPS13D, ESRRG, FBXW7, RGS12, TRIM28, ALMS1, COLEC11, AMER1, CUBN, VPS54, TMEM31, LGR4, AKR1C3, LRRIQ3, DGCR2
